Paper: PMC3561281
Source: Rummagene, which extracts columns of genes from supplementary tables. Genes are given as human symbols even where the study used another organism, and not in the table's order.

Column: 1471-2105-13-306.nxml--Protein
Caption: Of the 28**1**  List of proteins with human-specific ubiquitylation sitesCASC5CIAPIN1DSC3ERCC2FANCAKIAA1731MYO6NBR1NCAPD2SCO2SDR42E1SLX4TRMT6
Genes (13): CEP295, CIAPIN1, DSC3, ERCC2, FANCA, KNL1, MYO6, NBR1, NCAPD2, SCO2, SDR42E1, SLX4, TRMT6
